Paper: PMC6750233
Gene lists read by software from the paper's tables and supplementary files (Rummagene). Names were converted to human gene symbols, whatever the organism studied; row order is not kept.

Column: NIHMS1513232-supplement-Sup_Table_2.xlsx-liver_enriched-Supplementary_Table_2_List_of_liver-enriched_secretome_genes
Caption: compared to the averaged expression values from other tissues (red box, Fig. 1a and **Supplementary Table 2**)
Genes (110): SERPINA10 SERPINC1 AHSG HPX COLEC10 CFHR1 PON1 AGT IGFBP4 HABP2 GPLD1 SERPINF2 CPN2 CDHR5 GDF2 APCS MIA2 FGG GC PROZ PCSK9 SAA4 MTTP C9 SERPINA12 IGF1 APOA2 INHBC MASP1 SERPINA7 IL1A APOA4 IGFBP1 APOC2 CRELD2 HGFAC FPGS KNG1 CFH RBP4 APOA1 F8 ORM1 APOM F13B APOF PDIA4 CPN1 MREG APOH LEAP2 CRP HP TTR SPP2 F11 DNASE2B C8A CES5A RNASE4 ANGPTL3 PLA2G12B LBP MASP2 COL18A1 FN1 INHBE PDIA5 F9 PLG SERPINA11 SERPINA6 C1S CP AZGP1 CFB CPB2 ALB FETUB MST1 H6PD SERPING1 C6 C2 F7 HAMP APOC3 LGALS9 ITIH2 OBP2A FGFR4 TCN1 SERPINF1 CFI IGFALS RARRES2 MBL2 ITIH4 F2 AMBP TSKU APOC4 APOC1 PRG4 AFM IGFBP2 C8B APOA5 C8G VTN
